Paper: PMC9158120
Gene lists read by software from the paper's tables and supplementary files (Rummagene). Names were converted to human gene symbols, whatever the organism studied; row order is not kept.

Column: Table_1.xlsx-Table_S1-Unnamed_1; Table_1.xlsx-Table_S3-Supplementary_Table_3_the_correlation_of_pathways-related_molecules_with_CYT
Caption: MLH1, MSH2, MSH3, MSH4, MSH6, PMS1, MGMT, MEN1 (13). More detail is available in **Table S1**  Click here for additional data file
Genes (34): AKT1, ATM, ATR, ATRX, BRCA1, BRCA2, CHEK2, DAXX, DEPDC5, ERCC1, EWSR1, MEN1, MGMT, MLH1, MLH3, MSH2, MSH3, MSH4, MSH6, MUTYH, PIK3CA, PMS1, PSPN, PTEN, RAD51AP1, RAD52, SETD2, SMARCA4, SMC5, SMC6, TERF1, TSC1, TSC2, YY1

Column: Table_1.xlsx-Table_S2-Supplementary_Table_2_gene_signatures_used_to_ssGSEA
Caption: MLH1, MSH2, MSH3, MSH4, MSH6, PMS1, MGMT, MEN1 (13). More detail is available in **Table S1**  Click here for additional data file
Genes (10): BTLA, CD160, CD244, CD274, CTLA4, HAVCR2, LAG3, LAIR1, TIGIT, VSIR

Column: Table_1.xlsx-Table_S2-Unnamed_1
Caption: MLH1, MSH2, MSH3, MSH4, MSH6, PMS1, MGMT, MEN1 (13). More detail is available in **Table S1**  Click here for additional data file
Genes (13): CD2, CD226, CD27, CD28, CD40LG, ICOS, SLAMF1, TNFRSF18, TNFRSF25, TNFRSF4, TNFRSF8, TNFRSF9, TNFSF14

Column: Table_1.xlsx-Table_S2-Unnamed_2
Caption: MLH1, MSH2, MSH3, MSH4, MSH6, PMS1, MGMT, MEN1 (13). More detail is available in **Table S1**  Click here for additional data file
Genes (10): DDX4, IFIT1, IFIT2, IFIT3, IRF7, ISG20, MX1, MX2, RSAD2, TNFSF10

Column: Table_1.xlsx-Table_S2-Unnamed_6
Caption: MLH1, MSH2, MSH3, MSH4, MSH6, PMS1, MGMT, MEN1 (13). More detail is available in **Table S1**  Click here for additional data file
Genes (10): CLEC4C, CXCR3, GZMB, IL3RA, IRF7, IRF8, LILRA4, PHEX, PLD4, PTCRA

Column: Table_1.xlsx-Table_S2-Unnamed_8
Caption: MLH1, MSH2, MSH3, MSH4, MSH6, PMS1, MGMT, MEN1 (13). More detail is available in **Table S1**  Click here for additional data file
Genes (5): CD274, LGALS9, NECTIN3, PDCD1LG2, VSIR

Column: Table_1.xlsx-Table_S2-Unnamed_9
Caption: MLH1, MSH2, MSH3, MSH4, MSH6, PMS1, MGMT, MEN1 (13). More detail is available in **Table S1**  Click here for additional data file
Genes (11): CD40, CD58, CD70, ICOSLG, SLAMF1, TNFSF14, TNFSF15, TNFSF18, TNFSF4, TNFSF8, TNFSF9

Column: Table_1.xlsx-Table_S2-Unnamed_10
Caption: MLH1, MSH2, MSH3, MSH4, MSH6, PMS1, MGMT, MEN1 (13). More detail is available in **Table S1**  Click here for additional data file
Genes (20): HFE, HLA-A, HLA-B, HLA-C, HLA-DMA, HLA-DMB, HLA-DOA, HLA-DOB, HLA-DPA1, HLA-DPB1, HLA-DQA1, HLA-DQA2, HLA-DQB1, HLA-DQB2, HLA-DRA, HLA-DRB1, HLA-DRB5, HLA-E, HLA-F, HLA-G

Column: Table_1.xlsx-Table_S2-Unnamed_12
Caption: MLH1, MSH2, MSH3, MSH4, MSH6, PMS1, MGMT, MEN1 (13). More detail is available in **Table S1**  Click here for additional data file
Genes (15): CCL5, CD19, CD8B, CXCL10, CXCL13, CXCL9, GNLY, GZMB, IFNG, IL12A, IL12B, IRF1, PRF1, STAT1, TBX21

Column: Table_1.xlsx-Table_S2-Unnamed_13
Caption: MLH1, MSH2, MSH3, MSH4, MSH6, PMS1, MGMT, MEN1 (13). More detail is available in **Table S1**  Click here for additional data file
Genes (40): AIM2, ANXA1, BLNK, BST2, CCND1, CD14, CD276, CD44, CXCL10, CXCL9, HMOX1, ICAM1, IFIT1, IFIT2, IFIT3, IFITM3, IL1RN, IL33, ISG15, ITGA2, LGMN, MMP7, MX1, MX2, NOX1, OAS1, OAS2, OAS3, PLA2G2A, PLA2G2D, PLAT, PLAUR, PPARG, PTGES, REL, RETNLB, SCARB1, TIRAP, TLR2, TNFRSF12A
